Paper: PMC11326337
Source: Rummagene, which extracts columns of genes from supplementary tables. Genes are given as human symbols even where the study used another organism, and not in the table's order.

Column: media-5.xlsx-Supplemental_Table_5-Unnamed_1
Genes (70): FGFBP3, LRCH4, ADGRE2, DCTPP1, C1QTNF1, S100A6, GLTPD2, SFRP1, CRP, INHBA, ICAM4, PLA2G7, HBZ, F9, LEP, CFI, LRRTM2, PSMD9, COX7A2L, C4BPA, EPB41L1, PTPRU, FAM3B, PITPNA, PENK, ALPP, B4GALT6, FABP4, GXYLT1, IGFBP2, RRM1, CHAD, ECM1, DCUN1D1, CNRIP1, PAFAH1B3, SAA2, LHB, MFAP4, GFRA1, APOA1, LYZ, FBLN1, ICAM2, S100A4, LILRA5, PPP1R1A, ATF6B, PEF1, SPINT3, TIMM21, ANGPTL1, F11, DLL1, TCN2, HMBS, PROS1, EPHA10, GHR, SERPINC1, CRLF1, SMPDL3A, SAA1, BPIFB1, BPGM, SMPD1, SHBG, PZP, NCAN, ADAM23

Column: media-5.xlsx-Supplemental_Table_5-Unnamed_9
Genes (124): CST6, DEFB4A, BPGM, RAB13, ERN1, MYB, CCL19, C5orf46, CCL21, NPPB, AMPD2, CD86, RCAN1, HIBCH, DNAI1, LSM1, COL23A1, SPP1, EFHD1, CDCP1, KLK13, ITM2B, STUB1, SERPINB13, APOB, RORC, SULT2A1, IAPP, DCTD, IL21, PVRIG, C4BPA, SLC30A5, DIRAS1, MSMB, THBS3, NAT14, PEF1, ZNF41, CASS4, KLK14, GMFG, TSTD1, INSL3, NLGN2, ROCK2, RBM3, FGF20, DNAJC30, MBD4, NUDT16L1, CDKN1A, CDK16, BECN1, PDLIM1, FAP, PTPN6, MMP2, CLIC5, AAGAB, IL36R, ENPEP, PGLYRP2, FLRT1, PIEZO1, HMBS, VEGFC, TERF1, BGLAP, LHB, POLR2K, APOA1, CD47, OLFM2, AP1G2, PTK2B, FCN1, HDAC8, DUSP3, COX7A2L, CXCL6, CROT, PPM1L, MTMR6, MBTPS1, MOB4, SERPINC1, TPSB2, RFESD, ACE2, LCMT1, PLCG2, VAMP2, DNAJC19, TAX1BP3, UBQLN4, NEK7, WFDC1, CNRIP1, SPINT3, S100A16, MFAP5, KREMEN2, IGDCC4, TMEM167B, B3GLCT, GRB10, POMGNT2, C1orf198, KLK7, UFC1, IFNA10, EIF2B1, CD40LG, MBD1, PTP4A2, NFKB1, SLC5A8, CPOX, KLK10, C1QTNF5, PPP1R2, DAPK1, MTRF1L
